Paper: PMC12480980
Gene lists read by software from the paper's tables and supplementary files (Rummagene). Names were converted to human gene symbols, whatever the organism studied; row order is not kept.

Column: 41431_2025_Article_1911.nxml-Table_1-Gene; 41431_2025_1911_MOESM2_ESM.xlsx-Supplementary_table-Unnamed_4; 41431_2025_1911_MOESM3_ESM.xlsx-batch_job-Unnamed_22; 41431_2025_1911_MOESM3_ESM.xlsx-batch_job-Unnamed_23
Genes (7): NF1 STK11 PTCH1 FH TSC1 RB1 TSC2
